Paper: PMC6586921
Source: Rummagene, which extracts columns of genes from supplementary tables. Genes are given as human symbols even where the study used another organism, and not in the table's order.

Column: fphar-10-00687.nxml--Category
Caption: environmental factors interacting to produce the phenotype of addiction (Koob and Le Moal, 2005). **Table 1**  Alcohol use disorder (AUD) diagnostic criteriaImpaired controlC2C3C4Social impairmentC6C7Risky useC9Pharmacological indicatorsC11
Genes (6): C4A C3 C7 C9 C6 C2
